Paper: PMC7131892 (part 207 of 222)
Gene lists read by software from the paper's tables and supplementary files (Rummagene). Names were converted to human gene symbols, whatever the organism studied; row order is not kept.

Column: NIHMS1554664-supplement-Sup_DataSet_6.xlsx-GO_Astro_PD-Unnamed_35
Genes (117): ABL1, AICDA, AP1G1, APOH, ARG1, ARHGEF11, ASH1L, ATF4, ATG14, C2CD2L, CALCOCO2, CAPZA1, CARD8, CASP8, CCNE2, CD40, CHRNB2, CLCN3, CLPTM1, CLTB, CNIH2, CNR1, COPB1, CST7, CXCL3, CYP26A1, DBF4B, DDB1, DGKD, DNAJA4, DYRK2, EDN1, EFTUD2, EIF2AK2, ELOVL7, EML2, EVI5, EXOSC3, EZR, GBP1, GPAM, GSK3B, GTF3C3, HAP1, HCRT, HECTD1, HYAL2, ITGB1, JAM3, KCNQ5, KDM4A, KRT10, LILRB4, LONP1, LRRK2, MAP1LC3A, MBIP, MLLT10, MMP9, MYH1, NCBP2, NMU, NSG2, NTN1, OPRK1, PARP1, PCMT1, PDCD2, PDGFRA, PDGFRB, PDPK1, PEDS1-UBE2V1, PF4V1, PIK3CG, PLEKHM1, PMP2, POLR2A, POLR3A, PRIM2, PRKCD, PRKCZ, PRRX1, PTGR2, PTPN6, PTPRC, RAC2, RELA, RGCC, RHO, RIF1, RNASET2, RNF4, RPA1, SESN2, SIAH2, SLC26A6, SLC33A1, SLC8A3, SNUPN, TACR1, TACR2, TCF7L2, THBS4, TMEM102, TNKS2, TP53, TPM3, TRIB2, TRIM66, TRMT6, TRPC4, TSPAN15, TXN2, UBB, UIMC1, UPP1, VKORC1

Column: NIHMS1554664-supplement-Sup_DataSet_6.xlsx-GO_Astro_PD-Unnamed_36
Genes (117): ACOD1, ACTA1, ADORA1, AICDA, ANGPT2, ANXA1, AP2A2, AP3S1, ARHGEF2, ATP2B4, ATXN3, BCL6, BST1, BTBD1, CADPS, CAPZB, CCR9, CCT6A, CD44, CDC50B, CEACAM1, CSK, CSPP1, CTSD, CYP4F11, DDX1, DHX15, DPYD, DRD4, DSTYK, DUS3L, EEF1AKMT3, EEF2, EFNA5, EIF2AK4, ERCC6L2, FAM161A, FOXO3, FZD2, G6PC2, GSK3B, GTF3A, GTF3C6, IL13, INHBA, KCNU1, KHDRBS1, KIFAP3, KNSTRN, KSR1, LBP, LCE2A, LILRB2, LRRC8C, LXN, MEF2C, MET, MFNG, MKNK2, MUC1, MYH3, MYO18A, NDEL1, NGEF, NOD1, NUBPL, NUMB, OPRD1, OTUB2, P2RX3, P2RX6, PDP1, PLRG1, PLXNB2, PPARA, PPBP, PROM2, PROX1, PTK6, RAB23, RABGEF1, RAI1, RBX1, RCAN3, RFFL, RHOA, RNF114, RNF212, ROCK1, SELENOK, SELENOS, SENP2, SHH, SMN1, SOD1, SPP2, STK3, SUPT6H, SYT10, SYT12, TADA1, TDRD1, TGFB1, THBS1, TICAM1, TMEM161A, TMOD1, TNPO1, TREM2, TSG101, UBE2C, ULK2, VAMP8, VAV3, WASHC2A, XCL1, ZMYND8

Column: NIHMS1554664-supplement-Sup_DataSet_6.xlsx-GO_Astro_PD-Unnamed_37
Genes (115): ABL1, ACSF2, ADORA2A, AKT1, ANAPC2, AP2A2, AP3M1, APC, APLP2, APOA2, ARF4, ATXN3, BTBD8, CALCA, CAMKMT, CARTPT, CASQ1, CCL25, CCNE1, CCT5, CDC34, CDC42, CDC50A, CDK1, CLTA, CLTB, CNR1, CXCL1, CYLD, CYP2R1, DLG1, DOCK2, ECT2, EIF2AK1, ENTPD4, EP300, ESPNL, FBLN1, FGFR3, FKBP1B, FLCN, FOSL1, FRG1, FZD9, GLMN, GSTP1, HABP4, IL1B, IL2, IL3, JAK3, KAT2A, KAT6B, KLC3, LCE3B, LGALS1, LRP6, LRRC8D, MAPK3, MCMDC2, MYO6, MYOF, NDUFS2, NF1, NME5, NR4A3, NTSR1, PACSIN2, PARVG, PCARE, POLR3K, PPIE, PPOX, PRKAA1, PRMT1, PRPF8, PTAFR, PTPN23, PTPRC, PTPRN2, RAD18, RAD51B, RASSF2, RDX, RFC4, RHOA, RIGI, RNF8, RPAP2, SFRP1, SIRT1, SLAMF1, SLC34A1, SLFN11, SMARCA2, SNAP25, SUMF1, TBC1D5, TCF21, TEAD1, TGFB2, TGFBR1, THRA, TIPE3, TNFRSF1B, TP63, TRPV4, UBE4B, USP48, VRK1, WNK1, WNT5A, XBP1, ZBTB16, ZGPAT

Column: NIHMS1554664-supplement-Sup_DataSet_6.xlsx-GO_Astro_PD-Unnamed_38
Genes (114): ADAM10, AP2A1, ARHGEF26, ARHGEF4, ARHGEF7, ARSA, AURKB, AURKC, BAG3, BRPF1, C1QBP, CALM2, CARD8, CARM1, CCDC66, CCL22, CCR6, CD19, CEP43, COL16A1, CPTP, CTIF, CUX2, CYLD, CYP4F2, DCAF12, DEFB1, DIAPH1, DNAJC10, DRD4, DYRK3, ENG, EPB41L4B, ERBB3, ESR1, EXO5, FAP, FGF10, GCKR, GDNF, GLI3, GPR65, GRN, GSTP1, GTF3C4, HDAC3, HIF1A, HOXB8, HSPB7, HSPH1, HYAL2, IL1A, IQGAP2, KLC1, LCE1B, LGALS3, LPXN, LRRK2, MAPK14, MAPT, MED1, MEIOC, METTL21A, MTA1, NLE1, NLGN1, NLK, NRP1, NSD2, NT5M, P2RY12, PANX1, PDHB, POLR2H, PPIL2, PPP3CC, PRDM7, PROX2, PSME4, PTK6, RAB10, RASA2, RPTOR, SART1, SCAP, SDHC, SETD1A, SFTPA2, SLBP, SLC16A1, SLC1A2, SLC26A9, SLC44A2, SMARCD3, SMO, SNCA, SORT1, SPAG6, STARD9, STAT3, SYNDIG1, SYT1, TAB1, TGFB1, TNFSF4, TOM1L2, TRIB2, TRIM21, TRIM54, UBE2D2, UMPS, XBP1, ZFYVE26, ZNF335

Column: NIHMS1554664-supplement-Sup_DataSet_6.xlsx-GO_Astro_PD-Unnamed_39
Genes (110): ABCG1, ADRB2, ANAPC7, AP2A2, APOBEC3C, ARHGAP35, ARHGEF2, ARHGEF39, ASH2L, BCL11A, BCL3, BCL6, BIN3, BLOC1S5, BMP7, BST1, BTBD8, CANX, CCL17, CCL20, CCNT2, CD40, CDC37, CDK1, CEACAM6, CHFR, CLIP2, CRIPTO, CRKL, CYP4F12, DAPK1, DGUOK, DHX58, DYRK1A, E2F7, EEA1, ERLEC1, ESPL1, FGF10, FGF7, GATA3, GEMIN4, GNAS, GNB1, H2AX, HADHA, HBZ, HLTF, HNF1A, HOXC9, HPCA, IAPP, ICE1, IGF1R, IPPK, ITGAM, JADE1, JUP, KARS1, LBR, LGMN, LRP10, LRRC7, MAP4K4, MCU, MED12L, MT3, NCBP1, NDUFV1, NEDD4, OPRM1, OTOF, P2RY12, PAM, POLR2D, PRF1, PRPF40B, PSME1, PTGS2, PYHIN1, RASSF2, RBX1, SEC14L1, SIRPG, SIRT1, SIRT6, SLC25A10, SMO, SNCA, SPRR2B, STAT3, STUB1, SUFU, SYCP2, TAF6L, TBC1D14, TNFAIP3, TNS2, TPST1, TRAP1, TRIM21, TRMT2A, TRPC1, TRPM7, TRPV4, TSPO, USH1G, VAMP1, VAV3, VEGFA

Column: NIHMS1554664-supplement-Sup_DataSet_6.xlsx-GO_Astro_PD-Unnamed_40
Genes (110): ABL1, ACOT12, ADORA2A, ADORA2B, AGT, AP1M2, ATP13A2, BLOC1S2, CCNB1IP1, CCR2, CD81, CDC42, CDK5RAP2, CDT1, CERKL, CHMP4B, CHRNA4, CIDEA, CLSPN, CNTF, CRTAM, CXCL10, CXCR2, CYP26C1, DDT, DNAJB12, DNMT3B, DTX3L, EDN1, EEF2K, EIF3A, FBLN1, FGD4, FGF8, FIG4, FLT3LG, FOLH1, GAB2, GAS2, GHR, GHSR, GPR84, GPS2, HCK, HRNR, HSPB1, IL1R1, INPP5F, KATNB1, KRAS, LEP, LRRK2, MAP2K4, MAP3K1, MAPK14, MINK1, MORN4, MYO6, NDST1, NFU1, NR2C1, P2RY1, PICALM, PIK3C3, PRKAA2, PRKACA, PRMT7, PSMD9, PTGFR, PXN, RAC1, RHBG, RNF212B, RORA, RPL13A, SGMS1, SIRPG, SLC30A3, SLC35F3, SMAD7, SMARCA4, SMARCB1, SNAPC3, SNCA, SNRPE, SNW1, SPRY1, SRD5A1, SSTR5, STAC, STARD4, STMN1, TACR1, TBK1, TCF7L2, TESC, TGFB1, THBS4, TP63, TRIB2, TRIM28, TULP1, TXNDC9, UBA52, UBQLN1, UFD1, USP10, YEATS2, ZMIZ1, ZSWIM7

Column: NIHMS1554664-supplement-Sup_DataSet_6.xlsx-GO_Astro_PD-Unnamed_41
Genes (105): ABAT, ABCA1, ACHE, AMPD3, ANGPT4, AP2A1, APOA1, ATP6V0A1, ATP6V1B1, BIRC2, CALCOCO2, CAMK2D, CCL21, CCR3, CD209, CD40, CDC37, CDC42, CEACAM1, CORO1A, CSF3, CXCL11, DCAKD, DLC1, DMAP1, DNM3, DYRK2, ELL3, ETFDH, FBXL4, FBXO44, FGF12, FLT1, FMN2, GRAMD4, GRK2, HIKESHI, ICAM1, IL1R1, IL33R, INS, ITGAX, ITSN1, KAT2A, KIF3A, KMT5C, KPLCE, LLGL2, MAP2K1, MAP3K13, MYO3A, NDUFAF2, NRP1, NUMA1, OPA1, OPRM1, PAEP, PDCL3, PDE4D, PEBP1, PER2, PHF24, PIP5K1A, POLD4, POLR2D, PRKAG2, PRKCD, PRKCQ, PRKN, PSMD5, PTEN, PTPN6, PTPRJ, PYCARD, RAD21L1, RNASEL, RNF126, RNF24, RUBCN, S100A12, SLC26A6, SLC35F6, SLC9A1, SNAPC4, SNRPD3, SPG7, STX4, SUPT16H, SYT4, SYT9, TAF10, TBX2, TIGAR, TIMP3, TM7SF2, TNNC1, TRPV4, TSG101, TULP3, UFD1, VAC14, VAV1, VKORC1L1, WDR1, XPO4

Column: NIHMS1554664-supplement-Sup_DataSet_6.xlsx-GO_Astro_PD-Unnamed_42
Genes (101): ACAD8, ACSM6, ACTR10, ACTR3, ALB, ANXA1, ARAP3, ARHGEF19, ASPN, ATM, BAG2, BIRC5, BMP7, C1QBP, CALB1, CAMK1, CDK5R2, CHEK2, CHRD, CLASP1, CLK2, CTSH, CXCL8, DMTN, DRD1, DYDC2, EIF2B5, EPHA8, FBP1, FBXW11, FOXN1, FOXO1, GNAT3, GNB1, HAX1, HCLS1, HRC, ICE2, IFT74, IL18R1, IL1A, IL23A, IL4, ING5, INPP5F, INS, ITCH, JPH2, KIF23, KIR2DL4, LAMB2, LCT, LORICRIN, MAPK3, MARK2, NAB2, OPA1, OPRL1, OSBPL8, P2RX5, PAX2, PDGFB, PGF, PICK1, POLE, PPM1F, PPP2R3C, PSMD8, PTTG2, RAB23, RHOA, RIPK2, RNF125, RPLP0, RPS3, SEL1L, SH3GL2, SHH, SLC2A8, SLC38A2, SNCG, SOAT2, SRPK1, STAT3, STC2, STX17, SUMO1, SYT15, SYT4, TM9SF4, TMC6, TNR, TPP2, TRAF4, TSG101, TSHZ3, TWIST1, VAMP4, VAV1, VCL, ZDHHC17

Column: NIHMS1554664-supplement-Sup_DataSet_6.xlsx-GO_Astro_PD-Unnamed_43
Genes (97): ACSM5, ACTC1, ACVR1B, ADRA1A, ADRB3, AFTPH, AHCY, AKR1C2, AKT1, ARHGAP42, ARMS2, AURKB, BAG3, BRAP, CAPN3, CCL20, CCNT1, CCNY, CD209, CD59, CDC42BPA, CDC6, CDC7, CEACAM1, COX11, CTNNAL1, DCTN4, DEFB4A, DLG5, DPYD, E2F1, EEF2K, EIF3H, ENHO, FBLN1, FBXO21, FERMT2, FETUB, GAB1, GABARAPL1, HACD3, HTR1B, IL18RAP, IL2, IL5, JOSD1, JPH3, JUN, KAT5, KCNA2, KIF11, KIF20A, KLHL14, LRRK2, MACROH2A2, MAP4K4, MEI4, MEN1, MMP24, MYL7, NBN, NCKAP1L, NCR1, NEURL1, NEUROG3, NPPA, OPRD1, PDC, PLK1, POLR3D, PRIM1, PRKCZ, PRMT5, PRR9, PTGS2, PTPN22, RABL2B, S100PBP, SACS, SASH1, SFRP1, SH3BP1, SNX3, STAP1, STARD5, STUB1, TIAM2, TNFSF18, TRIB2, TRPM2, TRPM4, TSG101, UBE2T, UBQLN4, WDR48, XCL1, ZDHHC2

Column: NIHMS1554664-supplement-Sup_DataSet_6.xlsx-GO_Astro_PD-Unnamed_44
Genes (95): ABHD17B, ABITRAM, ACADM, ACOXL, ACSM2A, ACTB, AGT, AREG, BATF3, BCL6, BFAR, C5AR1, CALM3, CAPN10, CCL11, CD209, CD53, CDK1, CDK7, CLIP3, CLK3, COA6, CSK, CST3, CST7, CTSL, DNAH1, DOCK1, ENO1, EREG, FCGR2B, FGF6, FGFR3, GATA2, GNAS, GPD2, GSN, HMGCR, HMOX1, HOXD1, HSPB8, IKBKB, IL1R1, INSR, IREB2, ITGA6, KIF20B, LIPG, LY86, MAST3, MDM2, MSH2, MSH6, NFATC1, NLRC4, NT5C1A, OXTR, PIAS2, PLAA, POLR1C, PPEF2, PREX1, PRKACA, PRKAR1A, PSEN1, PTK2B, RELB, RGMA, RGS4, RTEL1, SACK1D, SCAI, SEMA3A, SETD1A, SETDB2, SORBS1, SPRR2E, STARD6, SV2C, TAB1, TADA2B, TCF7L1, TIMP2, TIPIN, TMOD4, TOR1A, TRPV1, TYW1, VCPKMT, VPS33A, XCL2, XIRP2, YTHDF1, ZBTB14, ZBTB16

Column: NIHMS1554664-supplement-Sup_DataSet_6.xlsx-GO_Astro_PD-Unnamed_45
Genes (95): ABITRAM, AGA, AHCY, APC2, APOD, APOF, BAG4, C2CD2L, CCL19, CCR2, CD46, CDC123, CHRNB4, CLTA, CSF3R, DHODH, DHPS, DHX9, DLD, DLG1, DRD4, DVL1, DYNC1LI2, EVPLL, FAM20A, FARP1, FBXO11, FGF4, FN1, GAB1, GP6, GPX1, HDAC3, HECW2, HTR2A, HTRA2, ID2, IL10, IL12B, IL1B, IL23A, IL26, IL27RA, IRF4, ITGA9, LAMP1, LAMP3, LMOD3, LRRK2, MAP1LC3B, MAP2K7, MCF2L, MKNK2, MOK, OR56A1, P2RX4, PDE8A, PDGFB, PIK3R1, PLS1, PRDM12, PRND, PSMC6, PTPRC, PTPRK, PWP1, RNF207, RTEL1, RUVBL1, SDHAF4, SELENON, SFMBT2, SIRT1, SKIL, SLC44A5, SMARCB1, SNAI1, SNAPC5, SNW1, SPN, SRI, STOM, SULT1A1, TF, TJP2, TLE5, TMEM106B, TNIK, TNK1, TSC1, TYK2, UBE2D1, UBE2K, UBE2W, UNC13D

Column: NIHMS1554664-supplement-Sup_DataSet_6.xlsx-GO_Astro_PD-Unnamed_46
Genes (90): ACOX1, ADAM8, ANO1, ANP32B, ARHGAP15, BOLL, BRSK2, C1QTNF2, CACTIN, CBL, CCAR2, CCL13, CCN3, CCT4, CHFR, CIAO3, CMA1, CTSV, CYLD, EIF2AK3, ELP4, FBXO11, FGD3, FGF10, FGFR1, GCNT2, GNA11, HYAL3, IFNG, IL1R2, ITCH, ITGB2, JAK2, JAK3, JSRP1, KCTD13, KIF2B, KIR3DL2, KLF2, LACRT, LAMP5, LCE1F, LCP2, LGMN, LRRFIP1, MAP3K13, MAPK1, MAPK3, METTL4, MSH6, MTMR4, MYO1A, NCBP1, NCKAP1L, NEK6, NEURL1, NR4A2, NRDC, NT5C3A, NTRK1, OBSL1, OR5T1, OSBP2, PATZ1, PELI2, PGF, PIBF1, PLEKHG4B, POLR2L, PRNP, PSMA3, PTK2B, RALB, RASAL2, RHCG, SELENOK, SERPIND1, SFRP1, SGF29, SLIT2, SOS1, SPAG5, SPTA1, SULT1A2, TGFB1, TGFB2, TNFAIP3, TXN, UBR5, WHAMM

Column: NIHMS1554664-supplement-Sup_DataSet_6.xlsx-GO_Astro_PD-Unnamed_47
Genes (90): ABAT, ACSM4, ADCYAP1, ADORA1, AMD1, ARHGEF2, ASIC2, ATG12, BANK1, BDH2, BRF1, CABIN1, CBLL1, CCDC125, CCL22, CCND1, CD274, CDC42, CLEC5A, CLPB, CLTC, CREB1, CXCL10, DAPK3, DCTN3, DHPS, DMAP1, DOCK9, EDN1, EDN3, EDNRB, EIF5A2, EP300, ERBIN, F2RL3, FBXW11, FCER1G, FERRY3, FGFR1, GDAP1, GHSR, GPR15LG, GRIP1, GRK3, GSTP1, GZF1, HACD3, HIF1A, HRG, IL12RB1, JAK3, JUP, KIF3C, KIT, LRIG2, LXN, MAD2L2, MAK, MARK3, MYH2, NMUR2, NOD1, NPEPPS, OBSCN, OR5AR1, PAK1, PARK7, PLXNA2, PTCH1, PTPN6, RNMT, RPS24, SEMA5A, SETD1B, SLC6A4, SLC7A8, SPRR2A, STUB1, SYNGR3, TAF8, TICAM1, TIRAP, TNFSF11, TOLLIP, TOR1A, TP53, UCP2, XBP1, YLPM1, ZP3

Column: NIHMS1554664-supplement-Sup_DataSet_6.xlsx-GO_Astro_PD-Unnamed_48
Genes (88): ADAM8, APOD, ARHGEF16, ARK2C, AUTS2, BCL10, C9orf72, CACNA1A, CACNA1H, CAPZB, CCL17, CCL24, CD80, CD83, CDC14A, CLCN3, CLK4, COMMD1, CRY2, CXCL11, CXCL6, DERL2, DLG1, DNAJB14, DSTN, DUS2, EEF2K, EIF4A2, EPB41L4B, EPHA8, EPS15, F11, FOXJ1, FOXP1, FYCO1, GBP1, GCKR, GHRH, GTF2B, HBEGF, HCLS1, HEXB, HTD2, IER5, INPP5F, ITGB2, KIF17, KIF23, LCE3C, LFNG, LGALS1, LZIC, MADD, MAX, METTL21C, MMP9, MOCS3, MYDGF, MYRF, OR56A4, PIK3R1, PKP4, POLR3C, PPP1R9B, PPP3CA, PSEN1, PSMC1, PTK2B, RANGAP1, RASA3, RIPK1, S100A14, SENP1, SETD6, SLC2A13, SPX, SYT5, TAF7, TGFB1, TGFB2, TH, TIMP3, TNFSF4, UBE2R2, VAV2, VRK1, XIRP1, XRCC5

Column: NIHMS1554664-supplement-Sup_DataSet_6.xlsx-GO_Astro_PD-Unnamed_49
Genes (87): ACOX2, ACTR1A, ADRA2C, AIF1L, ANXA6, APOA1, ARHGEF40, ATG16L1, ATP6V1D, BHLHA15, CACNA1A, CARM1, CBLB, CCDC181, CCL27, CCR2, CCR7, CCS, CD40, CDKN1B, CHD7, CHD8, CYBA, DACT2, DCT, DELE1, DHFR, EHD1, ELOB, EPS8L1, EXOSC3, F11R, F2RL1, FBLN1, FGF1, FGF4, FYTTD1, GPAM, GSPT1, HAMP, HSP90AA1, HSP90AB1, IFT74, ILDR2, INTS12, ITK, LBP, MAP3K8, MAP4K4, MAPKAPK2, MCOLN2, MCRS1, MCTP2, MECOM, MEF2C, MPP2, MTOR, MTRR, NBEAL2, NCK1, NDRG4, NEURL1, NF1, NR1D1, NRBF2, OPRL1, P2RX4, P2RX7, PSMB5, PTH, RAB11FIP5, RAC3, RPS6KA5, RUVBL2, SERPINA4, SKP2, SLC6A3, SPRR2F, STAT1, TBCK, TBX21, TCF7L2, TNFAIP3, TSC1, UNC13B, VNN1, XBP1

Column: NIHMS1554664-supplement-Sup_DataSet_6.xlsx-GO_Astro_PD-Unnamed_50
Genes (86): ACOT7, ACSM2A, AKAP13, ANGPT4, ATOX1, AZIN2, BAG3, CCL7, CCNT2, CDH13, CFL2, CKLF, CNTF, CRCP, CRYAB, CUL2, DCDC2, DMTN, DNAJA1, EDN2, EDNRB, EIF5B, EP400, FASN, FCER1G, FEZF1, GAD2, GATA3, GRAP2, GSKIP, GTF2A2, HEBP2, HGSNAT, HMOX2, IL12B, ITCH, ITGB1BP1, ITPKB, JAK2, KIF11, KLHL20, KLK8, LILRB2, LRRK2, MACF1, MACROH2A1, MAP2, NCKAP1L, NEK6, NME8, NOD2, NPY2R, OARD1, OSR1, P2RY6, PDGFRB, PIH1D1, PIP4K2A, PKN1, PLS1, PRDM16, PRKACA, PTPRC, PYCARD, RAF1, RCOR1, REST, RNF145, SCAMP5, SGK2, SHLD2, SLC11A2, SLC25A27, SLU7, SMU1, SOX17, SRSF5, STAM2, STMN3, TNFAIP3, TRAF4, TRAF5, USF2, VSX1, YY1, ZAP70

Column: NIHMS1554664-supplement-Sup_DataSet_6.xlsx-GO_Astro_PD-Unnamed_51
Genes (85): AMER2, APEX1, APLP2, ARG1, ARHGEF11, ARL6IP5, BAX, C4BPA, CCL2, CCNT2, CD40, CEBPA, CENPE, CLEC4D, CSK, DHCR7, DLG4, DNAJC10, DNM2, DOC2B, DOT1L, DROSHA, E2F8, EFNA5, FKBP1B, GNA11, GSK3B, HAP1, HDGFL3, HIP1, IL10, IL12RB1, INHBA, ITGB2, KAT2B, LACC1, LMOD2, LYN, MAP2K7, MARK2, MLST8, MOCS1, MORF4L1, MVD, NET1, NFATC2, NUP62, P2RX3, PABPC4, PAK5, PAPLN, PASK, PCSK5, PDPK1, PDS5B, PID1, POU2F1, PPP1R15B, PREX1, PRKN, PRLR, PSMA6, PTN, RAB1A, RAC2, RGCC, RNF217, RPS3, RTN4, SELENOS, SERPINB3, SESN1, SETDB1, SFRP1, SHC1, SLC44A3, SOCS2, SRC, SUPT6H, TMEM214, UBE2S, USP22, VTI1A, ZC3H8, ZIC1

Column: NIHMS1554664-supplement-Sup_DataSet_6.xlsx-GO_Astro_PD-Unnamed_52
Genes (83): ABL1, ACAD9, ADNP, ADRB2, APOBEC2, APOH, APPL1, ATP1B1, ATP6V0E1, BAX, CCL8, CCN3, CD19, CD274, CD2AP, CPEB4, DACT1, DNAJA1, DNAJC7, DNTT, DOK1, DYNLL1, EDN3, ENY2, EPS8L2, FBXO10, FFAR3, FGFR1, FLNC, GDI2, GHSR, GNG12, GSTP1, HNRNPU, IGFBP5, IL1B, IL2, IL4, INTS7, JAML, KDELR3, KLF16, LAIR1, LAMP3, LBP, MAPK3, MCRS1, METTL3, MICALL2, NCAPG2, NFATC2, NFKBIA, NMUR2, OAZ3, PHLPP1, PKN1, PLAT, PRKAR2A, PRKCD, PTCH1, R3HDML, RAB10, RAB11A, RIMS1, RIPK2, RNF43, RTRAF, SCARA5, SEC24B, SLC2A4RG, SMYD2, SNAI3, SNCA, STK10, STK25, SYT11, TCP1, TRIB3, TRMT1, USO1, VAV3, WIPI2, ZNF345

Column: NIHMS1554664-supplement-Sup_DataSet_6.xlsx-GO_Astro_PD-Unnamed_53
Genes (81): AAK1, ATP11B, ATP13A2, BCL6, BIRC7, BTRC, C1QTNF3, CAMKMT, CASQ1, CD300A, CDK5, CFAP61, CHRNA6, CISH, CORO1B, CTSH, CXCL6, DHRS7C, DNAI1, DNAJC7, DNTTIP1, EDN1, EEF2K, EFEMP1, FBL, FKBP1A, FXR1, GLIS2, GPR21, GPR55, HK2, HSPH1, IGLL1, INS, JAK2, KIF2B, LMAN2, MAP3K13, MAPRE3, MT1X, MT3, MYO1B, NCKAP1L, NDRG1, NFKB1, NLK, NPFF, NRP1, NSD2, NT5C, OR13F1, P2RX1, PARK7, PIK3CA, PLVAP, PNPLA3, POLR2G, PRDM14, PSME2, PTGR3, PTPN22, RAB21, RACGAP1, RNF144A, S100A12, SEC24B, SHH, SLN, SNCA, SNX4, SPATA13, THAP1, TNFSF13B, TRIM37, TRIM6, TRRAP, TSC2, UBE2K, VRK3, WASF3, ZC3H8

Column: NIHMS1554664-supplement-Sup_DataSet_6.xlsx-GO_Astro_PD-Unnamed_54
Genes (78): ADCYAP1, AKR1C1, ARHGEF37, ARHGEF4, BCKDK, BDKRB1, BNIP3L, CALM2, CBLL1, CD86, CDK1, CHMP5, CHRNA3, CLTC, CORO1A, CRH, CRKL, CTNND2, CXCL10, CXCL3, DAPK3, DNM1L, DYNLL1, EEF2K, EIF2AK3, ERRFI1, F3, FGF20, GPI, GSC, GSK3B, HACD3, IL17A, IL23A, INHA, INSR, LGALS3, LYPLA1, MAP3K4, MBD5, MED31, METTL21A, MOB4, MYO5C, NECTIN2, NOTCH1, NUP85, OPTN, PAWR, PEBP1, PIN1, POLR2D, PPAT, PPP2R5C, PRKD2, PSMA7, PTAFR, RBBP6, RPS6KB1, S100A13, SERPIND1, SLC22A3, SLC26A3, SLC2A3, SLC2A6, SLC30A3, SMAD3, SPX, STK11, TOX3, TRDN, TRIB3, TRIM36, TUBA1B, TUT4, VAMP1, VPS11, YEATS2

Column: NIHMS1554664-supplement-Sup_DataSet_6.xlsx-GO_Astro_PD-Unnamed_55
Genes (76): ACAA1, ACTG1, ACTR5, ADIRF, AGT, AGTR1, AJUBA, ANTXR1, APOBEC3A, ARFGEF2, ARPP21, ARRB2, AURKA, BHLHE40, BIRC5, C5AR2, CDH2, CDK1, CDKN1A, CHRNA6, CLTC, CSK, CST9L, DLG1, DNAJA1, DNAJA3, DPYD, ERCC2, F5, FGF19, FGF23, GHR, GHSR, HP1BP3, IL1B, INS, ITCH, ITFG2, ITGAM, KDM4C, LONRF1, MAD2L1, MYO5A, NEK6, NPAS2, OSBPL1A, P2RX4, P2RX6, PIBF1, PLEKHG7, POLR2K, PPBP, PPM1F, PPP1CA, PRKD2, PSEN1, PTH, PTK2B, RAC1, RELB, RPGRIP1, SETD7, SLC6A4, SMURF2, SNX17, SOCS2, SRP54, STIL, STRN, TESC, TGFB1, TRPM4, UBQLN4, WASHC2C, ZAP70, ZW10

Column: NIHMS1554664-supplement-Sup_DataSet_6.xlsx-GO_Astro_PD-Unnamed_56
Genes (78): AKR1C3, ANG, APOBEC3F, ARHGEF39, AURKC, BBC3, CAMK2D, CCR7, CDC42BPG, CKAP2L, COL1A1, CRH, CST3, CXCL1, CYLD, DCPH1, DRD2, EDNRB, EIF1, EPB41L3, EPHA4, EZR, FGF21, FPR2, FSCN2, GATA3, GPR37, GRB14, GTF3C5, HABP4, HAVCR2, HDAC3, HSPA6, IFNG, IRF3, ITGB1BP1, KIF2C, KIT, LGALS1, LOXL3, MAPK1, MAPK8IP1, MEF2C, MUL1, NDFIP1, NFKBIA, NOX4, P2RX7, PCID2, PEA15, PIK3CA, PLEKHG4, PLN, PROP1, PRPF19, PXN, PYCARD, RAC1, RNF111, SCN1A, SENP1, SKIL, SKP1, SLC12A5, SNAPIN, SPTBN2, SQSTM1, SRGN, SRMS, TBCC, TGFB1, TNNI3, TPX2, TRAF4, TSPAN32, URI1, USP14, ZNF106

Column: NIHMS1554664-supplement-Sup_DataSet_6.xlsx-GO_Astro_PD-Unnamed_57
Genes (78): ACADSB, ACVR1C, AICDA, ANAPC5, APOBEC3F, ARF1, ARHGEF12, ARRB1, BBS2, BNIP3, CA2, CCNB2, CCNE1, CD207, CD34, CD36, CST4, CTSA, DLG2, DNAH8, DNAJC2, DRD2, EDN2, EGFR, ESPN, FAM161A, FBXO2, FBXW5, GAA, GAMT, GSK3B, GSTP1, HMGA2, HPS4, HYAL1, IL10, IL36R, IL6, IRAK3, JUP, KEAP1, MAP1S, MAP2K7, MAPKAPK5, MET, MUL1, NOD1, NSD3, OR4E2, P2RX3, PIK3CA, PLCG1, PLTP, PPID, PRKCG, PRKCI, PTGS1, PTPRC, RBM4, RHOD, RSAD2, RYR2, SMAD7, SNAP47, SNRPA1, STX4, SYK, TAF5, TBL1XR1, TEK, TFAP2A, TFAP4, TGFB1, TICAM1, TRDMT1, TRIM3, TRIOBP, WDFY3

Column: NIHMS1554664-supplement-Sup_DataSet_6.xlsx-GO_Astro_PD-Unnamed_58
Genes (76): ADGRE2, AKIRIN2, AKT2, AMER3, ANXA1, ATPSCKMT, ATR, BIRC5, BRSK2, CCL21, CCL24, CCN3, CCND1, CDK1, CDKN2C, CLEC12A, CNIH3, CNN2, CNN3, CSK, DRD3, DTX3L, DYNC1LI1, DYRK1B, EIF2AK4, EREG, FANCC, FETUB, FGD4, FGFR1, FTSJ3, FYCO1, GBA1, GSS, GSTM2, HIP1R, HSPB1, ID2, IGLL1, IL1A, IL1B, INTS4, ITSN2, JAM3, JPH2, KLF15, LEP, MECOM, MKKS, MYO6, NOP53, NTMT1, OPRK1, P2RX7, PDGFB, PLEKHM2, PRDM5, PSEN1, PSMD7, RNF31, RNF8, RPS6KB2, SDHD, SLC34A1, SPINT3, SSBP1, TEKT3, TFAP4, TNFSF11, TRIM22, TRIM28, UBE4A, ULK2, USP19, WHRN, XBP1

Column: NIHMS1554664-supplement-Sup_DataSet_6.xlsx-GO_Astro_PD-Unnamed_59
Genes (77): ADNP, AEBP2, ANAPC10, ARHGEF15, BLOC1S6, CBL, CCL20, CCR6, CETN1, CTNNBIP1, DHX9, DLG4, ECE2, EEF1AKMT1, EFHC1, EIF2AK3, EIF3K, EPPIN, ERP29, EZH1, FOLR1, FOXJ1, GDF5, GHRL, GLI3, GPR65, GRAP2, GRM1, GTF2E1, HAVCR2, HRAS, IAPP, LYN, MAP3K10, MAP3K4, MAP6D1, MARCHF1, MAST1, MEOX2, MYH9, NCKAP1L, NLRC4, NPFF, NUDC, OLR1, PCNP, PINK1, PKHD1, PNISR, PTN, RAC2, RAPGEF1, RFFL, RIT2, RRAGC, RRN3, SBNO2, SEC14L1, SEMA6A, SERGEF, SFN, SLC8A2, SOS1, SOX9, SRC, SSH1, SYNE1, TECRL, TERT, TGFB1, THBS1, TIGAR, TMEM74, TNFRSF13C, TUBGCP3, UMOD, USP10

Column: NIHMS1554664-supplement-Sup_DataSet_6.xlsx-GO_Astro_PD-Unnamed_60
Genes (75): ACAD11, ADAM10, ANO6, ARHGDIA, ASCL1, ATPSCKMT, BAIAP2, BMP7, CAV1, CCNK, CD2, CD80, CIB1, CKS2, CRIPT, CSNK1G2, CST3, CTTN, CXCL8, DMAP1, DNAJA1, DRD2, ECE1, ECT2L, EDN1, EIF3A, EIF4A3, EPS15L1, EZR, FCER1G, FGF21, GATA3, GSK3B, GTF3C6, HSF1, HSP90AB1, HSPA6, IFT74, IL12B, IL1R2, IL6, IQCB1, ITPK1, JPH3, KARS1, LBP, LHX2, MACF1, MAEA, MARCHF8, MYH10, MYO1G, MYO5A, NDFIP1, NECTIN2, NLRP1, NOX4, NPM1, PANX1, PEMT, PINK1, PRKAG2, RETREG1, RFXAP, RIPK2, RUVBL2, SEC24D, SKP1, STAT5A, SUPT6H, TAL1, TP53INP1, TSC1, USP14, USP31

Column: NIHMS1554664-supplement-Sup_DataSet_6.xlsx-GO_Astro_PD-Unnamed_61
Genes (73): AP1S3, BAP1, CATSPERG, CCL25, CCP110, CD46, CDC34, CDK13, CDKN1A, CHCHD2, CHRNB2, CIRSR, CTNNA3, CXCL9, CYP27B1, DECR2, DNAJC3, DOC2A, FERMT1, FGF8, GRIA2, HCLS1, IL10, IL1R1, IL33, IL4, IL7, INPP5K, IRAK3, ITSN1, JAK3, KL, KLF2, KLHL25, KPNA3, MAPKAPK5, MAPT, METTL23, MT3, MYBPH, MYO1C, NIFK, NOD2, NSD2, OSBPL9, PBLD, PDGFRA, PIK3CA, PLA2G1B, PROCR, PSMC5, PSME1, RAB11FIP3, RAB4B, RAP2B, SH3GL1, SIRT1, SPTAN1, SUV39H2, TGFBR1, TLE4, TMBIM4, TNKS, TRAF3, TUBGCP6, UBE3A, UCHL1, VAV1, VAV3, VIL1, XRCC5, ZFHX3, ZFYVE1

Column: NIHMS1554664-supplement-Sup_DataSet_6.xlsx-GO_Astro_PD-Unnamed_62
Genes (75): ABL1, APP, ARHGEF19, ARHGEF33, ASPH, BCL6, CD2AP, CD40, CD84, CHRNA3, CRYBA1, CSF2, DEDD, DNM1L, EPHB1, FES, FLRT3, GATA3, GDF9, HDAC2, HIP1, HSF1, IL36A, IL36R, IRF4, JAGN1, KDF1, KLHL42, KMT5B, KNSTRN, LGALS3, LMBRD1, LRRK2, MACROD1, MAPKAPK5, MCEMP1, MCU, MUL1, MYBPC3, NOP53, ORC6, P2RX7, PFN1, PIK3R2, PIP4K2C, PPP1R37, PRMT2, PTK2B, PTPRT, RAMP3, RASAL3, RC3H1, RFFL, RNF7, RORC, RPS14, RPS6KB1, SAR1B, SEC24D, SLC7A5, SMAD7, SNAP29, SYT11, TAOK3, TBL2, TCF12, TNFSF4, TRIM5, TRIOBP, UBE2E1, VAMP8, VDR, VIL1, XCL1, YTHDF3

Column: NIHMS1554664-supplement-Sup_DataSet_6.xlsx-GO_Astro_PD-Unnamed_63
Genes (74): AJAP1, AMPD3, ANKRD17, ARHGEF28, ATP6V0C, AURKA, AURKB, AVIL, BABAM1, C1RL, CAPZA2, CBLB, CBY1, CCL7, CD274, CD86, CDC16, CELF3, CEMIP, CSF1R, DPY30, EBI3, EPHA7, EREG, FBXO7, GABRA2, GADD45B, GALR1, GIP, GLYR1, GSK3A, HAUS4, HDAC5, HNF4A, HPCA, IL36RN, IL6, IRAK3, IRS1, JAM3, KIF5A, KMO, LONRF2, LZTS3, MAP2K2, MAPK10, MAPT, MYB, NKX6-2, P2RX7, PDLIM1, PIK3CD, PPARD, PRDM4, PSEN1, PTPN12, RXRA, S100A7, SIRT1, SMC3, SMO, SPI1, SPPL3, SYK, SYT4, TFAP4, TIAM2, TMEM108, TNFSF13B, TPM2, TRPV1, URI1, VAV3, WDR81

Column: NIHMS1554664-supplement-Sup_DataSet_6.xlsx-GO_Astro_PD-Unnamed_64
Genes (74): ACVR1B, ANXA1, ARHGEF38, ARHGEF7, ASPSCR1, ATP6V0A4, B2M, C3AR1, CCL2, CCZ1, CD27, CHRNB2, CORO1C, CRKL, CXCL12, CXCL14, DACT3, DMTN, EDEM2, EIF4EBP1, ENDOG, ERP29, F10, FANCL, FCAR, FOXP1, FTH1, FTO, GAMT, GBP3, GLRA1, HMGA2, HSP90AA1, ICAM1, IFT27, IL10, ITGB1, JAK2, KCNJ11, KCNJ2, KIF1A, KLB, LAPTM4B, MAK, MAP3K20, MUL1, MYL9, NF1, NTF3, PELI3, PKM, PRMT8, PTPN22, RAC2, RBX1, RCC2, RCSD1, RPRD2, SEC13, SLC18A2, SLC46A2, SNX6, SRF, SYT11, TFAM, TFPI2, TFPT, TGFB1, TGFB2, TLR4, TMEM163, TWF2, VILL, WDR82

Column: NIHMS1554664-supplement-Sup_DataSet_6.xlsx-GO_Astro_PD-Unnamed_65
Genes (73): ARAP1, ARFGEF2, ARHGEF25, ATG16L2, ATP5F1B, BCL10, CAV2, CBX4, CCL11, CCL8, CCR7, CD2AP, CDC23, CDKL1, CLEC4M, CLIP1, CLTA, CUL2, DYNC1I1, EIF5AL1, ESR1, FADD, FMN1, FOXO1, GBP1, GDF15, GDNF, GPNMB, HDAC2, HIP1R, HMGCS1, HSF1, ICAM1, IL33, JAK3, LCP1, LOXL3, MAPK14, MEF2C, MTOR, MUL1, MYL12A, NOP2, NSFL1C, NT5E, OLFM4, P2RX4, PLA2G1B, PLA2G7, POLR2H, PPM1F, PRKRIP1, PRMT9, PTN, RANGAP1, RCAN1, RHOA, RIT2, RNF19B, RSAD2, SAR1B, SERPIND1, SPINK5, TAFA4, TF, TLR4, TMEM131L, TMEM63A, TNFRSF21, UBE2C, UBTF, USP42, YTHDF2

Column: NIHMS1554664-supplement-Sup_DataSet_6.xlsx-GO_Astro_PD-Unnamed_66
Genes (68): AGT, AKT1S1, ANAPC5, ARRB1, C5AR2, CALM3, CAV1, CCL19, CD180, CD47, CD80, CDC6, CILK1, CLIP3, CORO1A, DBNL, DGKH, DUSP3, EDNRB, EFHC1, EGR1, FARP1, FBXO6, FCER1G, G6PC1, HIP1, HSPB1, ICE1, IFNG, IL18R1, IL21, INSR, KATNA1, LRRC4, MBD1, MTOR, MUL1, NIN, NNT, NR1D1, NRCAM, PARD3, PARVB, PDCL, PIK3IP1, PIM1, POU4F2, PRDM13, PRDM9, PROK2, PSMA2, PSMA3, PTPRC, PTPRN2, RAB24, RAB3B, RNF152, ROCK1, SEMA6A, SLC6A4, SPN, STAT3, TBC1D10A, TIRAP, TRIM37, TTLL9, WDR83, XCL1

Column: NIHMS1554664-supplement-Sup_DataSet_6.xlsx-GO_Astro_PD-Unnamed_67
Genes (69): ADCYAP1, ADORA1, ANXA1, AP2M1, ARIH2, ATIC, ATP1A3, CAMTA2, CANX, CC2D1B, CCNT1, CCR5, CD27, CDC14B, CDC7, DGKQ, EIF4EBP3, EPHB6, ERMN, EZR, FBXO7, FICD, GABARAP, GDF15, GPR37L1, GRB10, HIF1A, HSBP1, HYAL2, INHBA, INTS1, KIAA0586, KLF13, LEP, MAEA, MAP10, MAP3K1, MAPK3, MORC1, MSH6, MYD88, NHERF1, NSD1, PI4K2A, PIEZO1, PLEKHG4B, PPM1F, PPP1R17, PRP4K, PTGIS, PTPN1, PTPN22, RAC1, RARA, RIPK1, RORC, SASH1, SIRPA, SNCG, SNX21, SOD3, SPARC, SPRY2, TENM4, TGFBR1, THPO, TUBG1, UBE3D, VEGFC

Column: NIHMS1554664-supplement-Sup_DataSet_6.xlsx-GO_Astro_PD-Unnamed_68
Genes (68): ADAM8, ARL6IP1, ARRB2, ATP11A, ATP8A2, ATPSCKMT, BACH1, BIN1, BLOC1S6, C8orf88, CALM3, CD36, CDC34, CDKN2D, CLK4, CRHR2, DAAM1, DDX46, DNAJA3, DUSP12, EFL1, FBXO30, FBXW7, GCG, GLI3, GPLD1, GRIN2C, HAP1, HAUS3, HMGCR, HSP90AB1, HSPD1, IL2RA, IL6, KDELR1, KMT2D, LIN28A, LRRC4, LYN, MAD2L2, MAP3K20, NCKAP1L, NFKBIA, NPY1R, OBSCN, PARVA, PCK1, PDZK1, PHAX, PMEPA1, PPARGC1A, PRKG2, PSME1, PTPN11, RACGAP1, RFFL, RIGI, SAA1, SELENOS, SERPINE1, SMARCD2, STAM, STAT5B, SVIP, TIMP3, TNFRSF21, UBE2N, UNC13D

Column: NIHMS1554664-supplement-Sup_DataSet_6.xlsx-GO_Astro_PD-Unnamed_69
Genes (66): ABHD17A, ACVR2B, ADAM17, ADGRF5, ARSB, BDKRB1, CCN3, CD2AP, CD40, CD46, CDKN1C, CDKN2A, CEP128, CHI3L1, CLEC4C, CRYAB, CTSS, CXCR2, DAB2IP, DOCK8, DPYSL2, ETS2, FLCN, GATA3, GCNT4, GHRHR, GPR37, GRM1, IL19, INHA, INTS8, ITGA2, ITLN1, KAT2A, KDM3A, MAP3K12, MDFIC, MISP, NCAPG2, NR2E1, PARP10, PCMTD1, PLAT, PRKAG2, PRPSAP2, PSMA3, PUM1, PYCARD, RAB17, RAPGEF2, REEP2, RFFL, SERPING1, SIRT1, SLC22A1, SOX9, STRADB, STX5, TF, TGFB2, TMOD1, TNPO2, UBE2B, ULK1, UNC79, VCAM1

Column: NIHMS1554664-supplement-Sup_DataSet_6.xlsx-GO_Astro_PD-Unnamed_70
Genes (66): ABL1, ADIPOQ, APC, ARHGAP35, ARPC5L, ATM, C5, CBL, CCL13, CCL21, CCNT2, CCR6, CDC23, CDC42BPB, CDK4, CWC15, CXCR2, CYRIB, EPO, EXOSC3, EZH1, FABP5, GCDH, GFI1, GGA3, GPI, GSKIP, HIP1R, IFT52, IL1B, IRF1, JAK2, KCNAB2, KIF15, KL, LGMN, MIA3, NEK4, NLRP12, NPPA, NRAS, OS9, OSM, PLCE1, PSMD3, RARRES2, SETMAR, SIRT1, SMYD1, SNAPC3, SNCG, STC2, STX4, TGFA, TGFB2, TMEM150B, TNFSF4, TRAT1, TRIB3, TRIM32, TRPV4, TUT4, UCK2, ULK3, WNT7A, ZNRF2

Column: NIHMS1554664-supplement-Sup_DataSet_6.xlsx-GO_Astro_PD-Unnamed_71
Genes (64): ABL1, ACVR1, AP1G1, AP5S1, AREL1, ASPN, AVPR1A, BCL10, BMP7, CAMK1D, CCM2, CD8A, CDC7, CDK5, CDYL, CSK, CXCL13, DYDC1, EGF, GATA3, GCK, GHRL, GMFG, GRHL2, GUK1, HAVCR2, HCAR2, HDAC5, HM13, ICMT, IL26, IQGAP1, KCNA2, KCNC3, KLF2, MAG, MAP3K1, MAPK15, MYB, ODF2, OGG1, PDGFRA, PPARD, PSMD11, RAB11FIP5, RORA, S1PR2, SERPINA4, SIAH2, SLC2A4, SLC9B2, SMOC2, SNAPC4, SPECC1L, SPEF1, TARM1, TFPI2, THBS1, TIRAP, TLN1, TNFSF9, VAV2, WAC, ZNF281

Column: NIHMS1554664-supplement-Sup_DataSet_6.xlsx-GO_Astro_PD-Unnamed_72
Genes (65): AMBP, ATF3, ATG9B, C1QTNF12, CBR4, CDC34, CDK5RAP2, CHD5, CXCL13, CYP19A1, DCTN5, DYRK1A, EPO, F2RL1, GADD45B, GCKR, HSP90AB1, HSPD1, IL10, IL11, IL6R, KANK1, KAT2A, KIF3B, KLB, LACRT, LAMP5, MAP1LC3A, MAP3K8, MAPK7, MARS1, MYO7A, NKX2-3, NRBP1, NRG1, NRP1, NSD2, PAPLN, PAWR, PCID2, PDE4B, PDE6H, PDLIM4, PDPK1, PIK3CG, PLEKHA8, PTK6, PTPN6, RAB27A, RBP1, RIPK2, RNF170, SCN3B, SEPTIN3, SH3BP5, SIGLEC14, SLC25A20, SRF, TMEM184A, TSLIG3B, UBOX5, VEGFA, XPA, ZFP36L1, ZFP36L2

Column: NIHMS1554664-supplement-Sup_DataSet_6.xlsx-GO_Astro_PD-Unnamed_73
Genes (65): ABCA1, BANK1, BCHE, BECN1, CAV1, CCL25, CDC25C, CRKL, CXCL3, DCTN3, DHX9, DPYS, EMILIN1, EN1, GCNT2, GHRHR, IFNA6, IFT38, IKZF1, IL36RN, IQGAP1, ITPRID2, JMJD6, JSRP1, LRRC4B, MAPRE3, MGAM, P2RX4, PALMD, PASK, PAXIP1, PDGFB, PEX5, PIP5K1C, POLR2G, PPARGC1A, PPP1R1B, PRKD1, PSME2, PTPN11, RILP, RPS6KB1, S100B, SEMA5A, SFRP1, SH3BP1, SIRT1, SLC18A2, SMAD7, SMURF2, SPOCK2, TAF7, TMEM100, TOM1L1, TRARG1, TREM2, TRIB3, TRIM6, TRIM69, TRMT112, TSLP, VEGFA, WDR77, ZBTB1, ZMIZ1

Column: NIHMS1554664-supplement-Sup_DataSet_6.xlsx-GO_Astro_PD-Unnamed_74
Genes (64): AK3, APBA1, ARHGEF40, ASH1L, AXIN1, B2M, CACNB3, CCL2, CDH13, CHI3L1, CLEC5A, DDX60, DNAJB1, DRD1, FCER1G, FCGR2B, FOXJ1, GNAI2, HBEGF, HCRT, HDAC5, HSPB1, IFI16, IFNA8, IL7, JAK2, LAMP1, LDB1, MAP3K4, MAPK1, MINK1, MMP9, MYH9, NABP1, NUP98, OPRM1, OR56A1, P2RY12, PALM, PDZRN3, PIK3IP1, PPBP, PPP1R1B, PPP1R9B, PRTN3, PSMD8, RASSF2, RPGRIP1L, SHROOM3, SLC29A1, SPRY2, SPTBN2, STK25, SUZ12, TARBP2, TIRAP, TMEM175, TNFRSF11A, TUBB2A, TXN, USP46, WNT3A, ZC3H18, ZFP91

Column: NIHMS1554664-supplement-Sup_DataSet_6.xlsx-GO_Astro_PD-Unnamed_75
Genes (63): ABL1, ACBD5, AKT1, ARHGAP42, ASF1A, BIRC2, C1QC, C5AR1, CCN3, CDK5RAP1, CELA1, CRKL, CTSF, CXCL1, DEPDC5, DLG2, DLG4, EFNB3, EHMT1, FBXL19, FBXO7, FFAR3, FPR2, HAUS2, HMGCR, IL18, IRAK2, L3MBTL3, LILRB2, MAPK15, MAPKBP1, NBR1, NHLRC1, NKX6-1, OR5T1, PDPK1, PODNL1, PRDM2, PRKAR1A, PRKD3, PRRT2, R3HDML, RASAL3, RNF2, RP1, SAMSN1, SCN11A, SERPINE1, SHANK1, SON, SPARC, STAT1, STC2, STEAP4, STK10, STUB1, TNFSF18, TOPAZ1, TPM3, TXN, VAV1, VRK1, WNT11

Column: NIHMS1554664-supplement-Sup_DataSet_6.xlsx-GO_Astro_PD-Unnamed_76
Genes (64): AAK1, AP1M1, APOC3, ARSB, BANK1, BIRC7, C1R, CA4, CCL21, CCR1, CDC34, CINP, CLN3, COL3A1, DOCK8, DUOX2, EBI3, ELOB, ELP3, ESPNL, ETS1, FAM162A, GAREM1, GNRHR, HESX1, IGFBP2, IL2, IL33, IRAK4, IRS2, KLC2, KSR2, LMNA, MAFB, MBIP, MYO1B, NDFIP1, NLRP12, NOX4, NRP1, OR5T1, PAXIP1, PDGFB, PDGFRB, PPIF, PPM1B, PSMD9, PTAFR, PTK2B, PYCR1, RBBP6, RLF, RNF8, SETD2, SIAH1, SMAD7, SNAPC5, SYT11, TAFA4, TRIOBP, TTLL7, TUBB4A, XBP1, XCL1

Column: NIHMS1554664-supplement-Sup_DataSet_6.xlsx-GO_Astro_PD-Unnamed_77
Genes (63): ABAT, ADORA1, AKR1C2, AKT3, ANXA1, AQP2, ARHGAP32, AVP, BBS4, CALM2, CAVIN1, CCNB1, CD68, CD80, CDC25B, CDKN1B, COPS7A, DNAJC3, ERBB2, FBXL22, GADD45B, GATA3, GNAI2, IL4, ITGA1, ITGA2, KLC3, KLHL22, KPNB1, KYNU, LAT, LRPPRC, LRRC32, LRRK2, MMP14, MT3, MYH15, MYH9, NFKB1, NSD2, NXF1, OSTN, P2RY6, PARP9, PLD1, PRDM13, PRKD2, RABGEF1, RARA, RBBP5, RNF40, ROBO1, SCAP, SCN9A, SETD3, TAB1, THBS1, TIMP3, TNFRSF13C, TRAF6, TRIM24, XCL2, ZNF148
